Paper: PMC9061251
Gene lists read by software from the paper's tables and supplementary files (Rummagene). Names were converted to human gene symbols, whatever the organism studied; row order is not kept.

Column: main.nxml--EB_type
Caption: 1000 separate mutations have been identified in the 35 known subtypes of heritable EB (**Table I**)  Classification of heritable forms of epidermolysis bullosa. Recent consensus classification schemes indicate a total of 35 distinct subtypes of epidermolysis bullosa delineated by a combination of the cutaneous layer in which the separation occurs, clinical presentation, pattern of genetic inheritance, genetic abnormality, and protein involved.2SimplexPLECKLHL24DSTEXPH5CD151JunctionalLAMB3LAMC2COL17A1ITGA6ITGB4ITGA3DystrophicKindler
Genes (11): EXPH5, ITGB4, PLEC, ITGA6, LAMB3, KLHL24, DST, CD151, COL17A1, LAMC2, ITGA3
